Paper: PMC13556214
Source: Rummagene, which extracts columns of genes from supplementary tables. Genes are given as human symbols even where the study used another organism, and not in the table's order.

Column: mbio.01440-26-s0001.docx-0-Eukaryotes
Genes (11): POLR2A POLR2B POLR2C POLR2D POLR2E POLR2F POLR2G POLR2H POLR2J POLR2K POLR2L

Column: mbio.01440-26-s0001.docx-0-Eukaryotes_1
Genes (10): POLR1A POLR1B POLR1C POLR1D POLR1F POLR2E POLR2F POLR2H POLR2K POLR2L

Column: mbio.01440-26-s0001.docx-0-Eukaryotes_2
Genes (10): POLR1C POLR1D POLR2E POLR2F POLR2H POLR2K POLR2L POLR3A POLR3B POLR3H
